Source: Rummagene, which extracts columns of genes from supplementary tables. Genes are given as human symbols even where the study used another organism, and not in the table's order.

Genes (9): APC BRAF FBXW7 KRAS NRAS PIK3CA SMAD4 TGFBR2 TP53
Column: v1.xml-Table_2-Mutation

Genes (6): APC BRAF FBXW7 PIK3CA SMAD4 TP53
Column: v1.xml-Table_5-Mutation

Paper: PMC13704130
